Source: Rummagene, which extracts columns of genes from supplementary tables. Genes are given as human symbols even where the study used another organism, and not in the table's order.

Genes (111): AKT1, AKT1S1, AMBRA1, ATG13, ATP6AP1, ATP6AP2, ATP6V0A4, ATP6V0B, ATP6V0C, ATP6V0D1, ATP6V0E1, ATP6V0E2, ATP6V1A, ATP6V1B1, ATP6V1B2, ATP6V1C2, ATP6V1D, ATP6V1E1, ATP6V1E2, ATP6V1F, ATP6V1G1, ATP6V1G2, ATP6V1G3, ATP6V1H, CAB39, CAB39L, CAMKK2, CASTOR1, CASTOR2, CIP2A, DAP, DEPDC5, EIF4EBP1, FNIP1, GRB10, HDAC5, HIF1A, HRAS, IGF2BP1, ITFG2, KICS2, KPTN, KRAS, LAMTOR1, LAMTOR2, LAMTOR3, LAMTOR4, LAMTOR5, LARP1, LGALS8, MAF1, MAPKAP1, MIOS, MITF, MLST8, MTOR, NPC1, NPC2, NPRL2, NPRL3, NRAS, PIK3C2A, PIK3C2B, PIK3C2G, PIK3CA, PIK3CB, PIK3CD, PIK3CG, PIK3R1, PIK3R2, PIK3R3, PIK3R4, PIK3R5, PIK3R6, PPP2CA, PRKAA1, PRKAA2, PRKAB1, PRR5, PRR5L, RHEB, RICTOR, RPS6KB1, RPS6KB2, RPTOR, RRAGB, RRAGC, RRAGD, RRAS, SAMTOR, SEC13, SEH1L, SESN1, SESN2, SESN3, SGK1, STK11, STRADB, SZT2, TCIRG1, TELO2, TFE3, TFEB, TSC1, TSC2, TTI1, TTI2, ULK1, WDR24, WDR59, YY1
Column: 41419_2023_5573_MOESM5_ESM.xlsx-mTOR_upstream_pathways-Exclusive_mTOR_and_upstream_pathways
Caption: list are differentially expressed in the myofibers of Smn1ΔSkm mice (Fig. 6a, Supplementary Table **3**)  Supplemental Table 3

Genes (22): ATP6V0A1, ATP6V0A2, ATP6V1C1, BTRC, DEPTOR, EEF2K, ESR1, FLCN, FNIP2, HDAC4, LPIN1, MRAS, PRKAB2, PRKAG1, PRKAG2, PRKAG3, PRKCA, RPS6KA1, RRAGA, SLC38A9, STAT3, STRADA
Column: 41419_2023_5573_MOESM5_ESM.xlsx-mTOR_upstream_pathways-common
Caption: list are differentially expressed in the myofibers of Smn1ΔSkm mice (Fig. 6a, Supplementary Table **3**)  Supplemental Table 3

Genes (168): ABL2, ACVR2B, AK7, ALPK2, AMBRA1, ATG10, ATG101, ATG12, ATG13, ATG16L1, ATG16L2, ATG2A, ATG2B, ATG4A, ATG4B, ATG4D, ATG5, ATG7, ATG9A, ATG9B, BAG3, BCL2, BCL2L1, BECN1, BECN2, BIRC5, BMX, BNIP3L, C9orf72, CALCOCO2, CAPN2, CAPNS1, CAST, CBL, CDC42SE2, CFTR, CHKA, CISD2, CLK2, CLK3, CLN3, CUL3, CUL4A, CUL4B, CYBB, DAPK1, DAPK2, DAPK3, DGKB, DRAM1, DYNLL1, EI24, ELAPOR1, EVA1A, FEZ1, GABARAP, GABARAPL2, GLYCTK, GOLGA2, HDAC1, HDAC10, HDAC2, HERC1, HMGB1, HSPA1A, IKBKB, IRGM, ITPR3, LIMK1, LY6G5B, MAP1LC3A, MAP1LC3B, MAP1LC3B2, MAP1LC3C, MAP3K1, MAPK4, MAPK8, MARK4, MCOLN3, MOS, MST1, MYO6, NBR1, NEDD4L, NEK9, NME4, NOX4, NRBP2, NUAK1, OPTN, PAQR3, PDCD6IP, PGK2, PICALM, PIK3AP1, PIK3C3, PIK3R4, PIM2, PINK1, PMAIP1, PPP2R2A, PRDX5, PRKACA, PRKCE, PRKDC, PXN, RAB11A, RAB18, RAB1A, RAB1B, RAB23, RAB24, RAB25, RAB32, RAB33B, RAB35, RAB3GAP1, RAB4A, RAB4B, RAB5A, RAB5B, RAB5C, RAB7A, RAB8B, RAB9A, RB1CC1, RHOQ, RNF2, RUBCN, SCOC, SH3GLB1, SKAP1, SLAMF1, SMURF1, SQSTM1, STING1, STK39, STUB1, SUPT20H, TAX1BP1, TBK1, TECPR1, TGM2, TIE1, TLR4, TMEM74, TP53INP1, TPD52L3, TRAF6, TSKS, U2AF1, UCP2, ULK1, ULK2, ULK3, USP10, USP11, USP16, USP25, USP7, USP8, UVRAG, WAC, WAS, WDFY3, WDR45, WDR45B, WIPI2
Column: 41419_2023_5573_MOESM5_ESM.xlsx-Autophagy_core-Exclusive_Autophagy_core
Caption: list are differentially expressed in the myofibers of Smn1ΔSkm mice (Fig. 6a, Supplementary Table **3**)  Supplemental Table 3

Genes (23): ABL1, ATG14, ATG3, ATG4C, CAPN1, CUL5, GABARAPL1, HDAC6, MAPK14, MTDH, NEDD4, PCM1, RAB11B, RAB8A, SNAP29, STK38, TM9SF1, TMEM59, TRIM13, VMP1, WIPI1, WNK1, ZFYVE1
Column: 41419_2023_5573_MOESM5_ESM.xlsx-Autophagy_core-common
Caption: list are differentially expressed in the myofibers of Smn1ΔSkm mice (Fig. 6a, Supplementary Table **3**)  Supplemental Table 3

Genes (56): ATF4, ATF5, ATF6, BDNF, CEBPB, CREB1, CRTC2, E2F1, EIF2A, EPAS1, ESR2, FOS, FOXO1, FOXO3, FOXO4, FOXO6, HEY2, HIF1A, HSF1, JUN, JUNB, KEAP1, LMX1A, LMX1B, MAPK1, MAPK3, MITF, NACC1, NFE2L1, NFKB1, NR1H4, NRF1, PPARA, PPARG, PPARGC1A, PPARGC1B, RARA, RELA, RELB, RFX1, SIRT1, SIRT3, SIRT5, SIRT7, SOX2, SP1, STAT1, TFE3, TFEB, TFEC, TNFAIP3, TP53, XBP1, YY1, ZEB1, ZKSCAN3
Column: 41419_2023_5573_MOESM5_ESM.xlsx-Autophagy_regulators-Exclusive_Autophagy_regulators
Caption: list are differentially expressed in the myofibers of Smn1ΔSkm mice (Fig. 6a, Supplementary Table **3**)  Supplemental Table 3

Genes (12): ATF2, ATF3, DDIT3, EGR1, IRF1, MEF2A, MYC, NFE2L2, SIRT2, SIRT4, SIRT6, STAT3
Column: 41419_2023_5573_MOESM5_ESM.xlsx-Autophagy_regulators-common
Caption: list are differentially expressed in the myofibers of Smn1ΔSkm mice (Fig. 6a, Supplementary Table **3**)  Supplemental Table 3

Genes (68): AMBRA1, ATP13A2, BAG4, BCL2L1, BCL2L13, BECN1, BNIP3L, CALCOCO2, CERS1, DNM1L, FIS1, FNIP1, HSPA1L, HTRA2, MAPK1, MFF, MFN1, MFN2, MIEF1, MIEF2, MITF, MUL1, NIPSNAP1, NIPSNAP2, OPA1, OPTN, PARK7, PHB1, PHB2, PINK1, RAB5A, RAB5B, RAB5C, RAB7A, RB1CC1, RHEB, RNF185, ROCK1, SESN2, SIAH3, SIRT3, SIRT5, SMURF1, SOX2, SPATA18, SQSTM1, SREBF1, SREBF2, STING1, TAX1BP1, TBC1D15, TBC1D17, TBK1, TFE3, TFEB, TFEC, TGM2, TOMM7, UBE2D2, UBE2D3, UBE2N, ULK1, USP15, USP30, USP35, USP8, VCP, ZNF746
Column: 41419_2023_5573_MOESM5_ESM.xlsx-Mitophagy-Exclusive_Mitophagy
Caption: list are differentially expressed in the myofibers of Smn1ΔSkm mice (Fig. 6a, Supplementary Table **3**)  Supplemental Table 3

Genes (11): BNIP3, FBXO7, FLCN, FUNDC1, HDAC6, LRPPRC, MAPK14, MCL1, PRKN, SIRT2, UBE2L3
Column: 41419_2023_5573_MOESM5_ESM.xlsx-Mitophagy-common
Caption: list are differentially expressed in the myofibers of Smn1ΔSkm mice (Fig. 6a, Supplementary Table **3**)  Supplemental Table 3

Genes (15): ARL8B, GORASP2, RAB20, RAB39A, RAB7A, RUFY4, STX17, TECPR1, VAMP3, VPS11, VPS33A, VPS39, VPS41, VTI1A, YKT6
Column: 41419_2023_5573_MOESM5_ESM.xlsx-Docking_and_Fusion-Exclusive_Docking_and_Fusion
Caption: list are differentially expressed in the myofibers of Smn1ΔSkm mice (Fig. 6a, Supplementary Table **3**)  Supplemental Table 3

Genes (7): ATG14, BIRC6, EPG5, SNAP29, VAMP7, VPS16, VPS18
Column: 41419_2023_5573_MOESM5_ESM.xlsx-Docking_and_Fusion-common
Caption: list are differentially expressed in the myofibers of Smn1ΔSkm mice (Fig. 6a, Supplementary Table **3**)  Supplemental Table 3

Genes (141): ABCA2, ABCA5, ABCB9, ACP2, ACP5, ADA, AGA, AP1G1, AP3B1, ARL8A, ARL8B, ARSB, ARSD, ARSG, ASAH1, ATP13A2, ATP6V0A4, ATP6V0C, ATP6V0D1, BCL10, CD1B, CD1E, CHID1, CHIT1, CLCN5, CLCN6, CLCN7, CLN5, CST3, CTBS, CTNS, CTSA, CTSB, CTSC, CTSD, CTSF, CTSH, CTSK, CTSO, CTSS, CTSZ, DAB2, DNAJC5, DNASE2, DOC2A, DRAM1, DRAM2, EPDR1, FNBP1, FUCA1, GALC, GALNS, GBA1, GGH, GLA, GLB1, GNS, GPR137B, GUSB, HCK, HEXA, HGSNAT, HPS1, HPSE, HYAL1, HYAL3, IDS, IDUA, ITM2C, KCNE1, LAMP1, LAMP2, LAMP3, LGMN, LIPA, LITAF, LMBRD1, LRBA, LRP2, MAN2B2, MANBA, MYO7A, NAGA, NAGLU, NEU1, NEU4, NPC1, NPC2, PCSK9, PCYOX1, PEBP4, PGAP6, PI4K2A, PIP4P1, PLBD2, PLD1, PPT1, PPT2, PRCP, PRDX6, PSEN1, RAB14, RAB27A, RAB5C, RAMP2, RAMP3, RILP, RNASET2, RNF13, SCARB2, SGSH, SIAE, SIDT2, SLC11A2, SLC15A3, SLC17A5, SLC29A3, SLC36A1, SMPD1, SPACA3, SRC, STARD3, STS, STX7, TCIRG1, TECPR1, TMEM192, TMEM74, TMEM9, TPCN1, TPCN2, TPP1, TRIM23, TSPAN1, UNC93B1, VPS11, VPS35, VPS39, WDR48, ZNRF1, ZNRF2
Column: 41419_2023_5573_MOESM5_ESM.xlsx-Lysosome-Exclusive_Lysosome
Caption: list are differentially expressed in the myofibers of Smn1ΔSkm mice (Fig. 6a, Supplementary Table **3**)  Supplemental Table 3

Genes (20): ATP6V0A2, CCZ1, CD68, EGF, GAA, GM2A, HEXB, HPS4, HYAL2, IFI30, MAN2B1, MCOLN1, MFSD8, NCSTN, PIP4P2, SPHK2, TMEM59, VMA21, VPS16, VPS18
Column: 41419_2023_5573_MOESM5_ESM.xlsx-Lysosome-common
Caption: list are differentially expressed in the myofibers of Smn1ΔSkm mice (Fig. 6a, Supplementary Table **3**)  Supplemental Table 3

Genes (26): ATP6AP1, ATP6AP2, ATP6V0B, ATP6V0E1, ATP6V0E2, ATP6V1A, ATP6V1B1, ATP6V1B2, ATP6V1C2, ATP6V1D, ATP6V1E1, ATP6V1E2, ATP6V1F, ATP6V1G1, ATP6V1G2, ATP6V1G3, ATP6V1H, CLN6, CPQ, CTSE, CTSG, CTSL, LAMTOR1, RAB34, RILPL1, SCPEP1
Column: 41419_2023_5573_MOESM5_ESM.xlsx-Lysosome-related_genes-Exclusive_Lysosome_related_genes
Caption: list are differentially expressed in the myofibers of Smn1ΔSkm mice (Fig. 6a, Supplementary Table **3**)  Supplemental Table 3

Genes (7): ATP6V0A1, ATP6V1C1, CLCN3, CSTB, MT3, PSEN2, SLC38A9
Column: 41419_2023_5573_MOESM5_ESM.xlsx-Lysosome-related_genes-common
Caption: list are differentially expressed in the myofibers of Smn1ΔSkm mice (Fig. 6a, Supplementary Table **3**)  Supplemental Table 3

Paper: PMC9971247
